Paper: PMC9146811
Source: Rummagene, which extracts columns of genes from supplementary tables. Genes are given as human symbols even where the study used another organism, and not in the table's order.

Column: viruses-14-00968.nxml--Gene_ID
Caption: 2A,B. The top 20 down- and upregulated genes are listed in Table 1 and **Table 2**  List of top 20 upregulated differentially expressed genes (p-value ≤ 0.01)PRELID2ATP5MDSEC31ATXNDC5ANKS4BTBC1D22AITGB3BPSCARNA3DDCPIK3C2ACENPEPLPPR1TMEM107PMS2CDC25CEFCAB10NUP43NONOPDK3HMMR
Genes (19): ANKS4B ATP5MK CDC25C CENPE DDC EFCAB10 HMMR ITGB3BP NONO NUP43 PDK3 PIK3C2A PLPPR1 PMS2 PRELID2 SEC31A TBC1D22A TMEM107 TXNDC5
